Paper: PMC10315734
Source: Rummagene, which extracts columns of genes from supplementary tables. Genes are given as human symbols even where the study used another organism, and not in the table's order.

Column: CAM4-12-13438-s003.xlsx-Sheet1-REACTOME_ACYL_CHAIN_REMODELLING_OF_PC
Caption: From the REACTOME pathway subset, nine pathways involving LPCAT1 were taken advantage of (Table **S6**)  Table S6  Click here for additional data file
Genes (27): PLA2G2F PLA2G2E PLA2G10 PLA2G4E PLA2G4D PLA2G4B LPCAT1 LPCAT2 PLA2G6 PLA2G4F PLBD1 PLB1 LPCAT4 PLA2G5 PLA2G1B PLA2G2D MBOAT2 PLA2G4A PLAAT3 PLA2G2A PLA2G4C PLA2R1 PLA2G3 PNPLA8 TMEM86B LPCAT3 PLA2G12A

Column: CAM4-12-13438-s003.xlsx-Sheet1-REACTOME_ACYL_CHAIN_REMODELLING_OF_PG
Caption: From the REACTOME pathway subset, nine pathways involving LPCAT1 were taken advantage of (Table **S6**)  Table S6  Click here for additional data file
Genes (18): PLA2R1 PLA2G1B CRLS1 PLA2G10 LPGAT1 PLA2G12A PLA2G2D PLA2G2F LPCAT1 PLA2G4A PLA2G3 PLA2G5 PLA2G4F PLA2G4B PLA2G2A PLA2G4D PLA2G2E LPCAT4

Column: CAM4-12-13438-s003.xlsx-Sheet1-REACTOME_SYNTHESIS_OF_PA
Caption: From the REACTOME pathway subset, nine pathways involving LPCAT1 were taken advantage of (Table **S6**)  Table S6  Click here for additional data file
Genes (39): GPD2 PLA2G1B GPD1L GNPAT LPCAT1 LIPI AGPAT4 LIPH DDHD1 PLA2G2E GPAT3 PLA2G4D LPCAT4 AGPAT2 PLA2G10 ALPI PLA2G2D AGPAT1 PLD1 LCLAT1 GPAT4 PLA2R1 PLD2 PLA2G2A ACP6 MIGA2 PLD6 PLA2G5 PLA2G4A GPAT2 DDHD2 PLA2G12A MIGA1 AGPAT3 GPD1 PLA2G4B PLA2G2F GPAM AGPAT5

Column: CAM4-12-13438-s003.xlsx-Sheet1-REACTOME_SYNTHESIS_OF_PC
Caption: From the REACTOME pathway subset, nine pathways involving LPCAT1 were taken advantage of (Table **S6**)  Table S6  Click here for additional data file
Genes (28): CSNK2A1 CSNK2B PCTP LPIN3 CHAT CHKA LPCAT1 SLC44A2 ABHD3 PHOSPHO1 PCYT1A CHKB SLC44A3 ACHE CEPT1 CSNK2A2 LPIN2 STARD10 MFSD2A PCYT1B BCHE CHPT1 SLC44A4 PEMT STARD7 SLC44A1 SLC44A5 LPIN1

Column: CAM4-12-13438-s003.xlsx-Sheet1-REACTOME_GLYCEROPHOSPHOLIPID_BIOSYNTHESIS
Caption: From the REACTOME pathway subset, nine pathways involving LPCAT1 were taken advantage of (Table **S6**)  Table S6  Click here for additional data file
Genes (128): CPNE6 ACHE TMEM86B GNPAT PISD PLA2G4E MFSD2A ETNPPL MIGA2 PTDSS2 LPCAT4 PGS1 AWAT2 CDS1 CHKB CRLS1 CSNK2A2 OSBPL5 PLA2G5 PLA2G15 CEPT1 DGAT1 SELENOI ALPI AGPAT5 PCYT2 PLA2G2E PTDSS1 PLA2G1B CPNE1 DDHD2 CHPT1 CPNE7 PITPNM2 MGLL OSBPL10 PLA2G4A PLD6 PLA2G6 LPCAT1 PLA2G2F CPNE3 DGAT2L6 CDS2 SLC44A2 SLC44A1 LIPI PITPNM3 PEMT LIPH LPIN3 SLC44A5 PLBD1 GPAT3 CSNK2B PITPNB GPAM AGK CHAT PNPLA8 LPCAT2 PLA2G12A PLA2G4B HADHA PLA2G4D MBOAT1 ABHD4 PLA2G10 ABHD3 PLA2G2D PLD4 PLAAT1 HADHB GPD1L SLC44A3 PCYT1A PITPNM1 PLAAT5 PCTP AGPAT3 LPIN1 BCHE CDIPT PLA2G4F GPAT4 PCYT1B LCLAT1 PLA2R1 AGPAT1 PHOSPHO1 GPAT2 PNPLA3 AGPAT4 OSBPL8 AGPAT2 PLB1 ETNK2 PLD1 MIGA1 CSNK2A1 ACP6 CHKA PLAAT3 MBOAT2 PLAAT4 PNPLA2 PLA1A LPCAT3 MBOAT7 SLC44A4 GPD1 PLA2G4C LPGAT1 LPIN2 DDHD1 PLA2G2A PLA2G3 PTPMT1 PLD2 PLD3 STARD10 GPCPD1 STARD7 DGAT2 ETNK1 PLAAT2 GPD2 TAFAZZIN

Column: CAM4-12-13438-s003.xlsx-Sheet1-REACTOME_PHOSPHOLIPID_METABOLISM
Caption: From the REACTOME pathway subset, nine pathways involving LPCAT1 were taken advantage of (Table **S6**)  Table S6  Click here for additional data file
Genes (211): TIPE2 MTMR1 PTDSS1 PIP5K1A ETNK1 GPD2 PLD1 HADHA PGS1 PLD3 CHAT PIK3C3 DGAT2 MFSD2A SLC44A5 MTMR4 PLEKHA5 PLA2G10 SLC44A2 ABHD3 MTMR12 PITPNB PIP4K2A PTEN TIPE1 GDPD1 PNPLA7 PLD2 ABHD4 PLEKHA4 PIP5K1C AGPAT2 PIK3C2G LPCAT3 FIG4 LPCAT4 CDS1 SLC44A3 SLC44A4 GPCPD1 CEPT1 ALPI PLBD1 AGPAT1 DDHD1 ARF3 HADHB CDIPT PLEKHA3 CSNK2A1 PI4KB ETNK2 PLA1A PLEKHA8 GDPD5 MIGA2 CHPT1 ACHE PLA2G4D TIPE3 MTMR10 OCRL LIPH MTMR8 INPP5J PIP4P1 PLAAT1 SYNJ2 PLA2G1B LPGAT1 GDPD3 PLA2G2A PLEKHA6 GPAT2 PIKFYVE ETNPPL PTDSS2 PITPNM2 SLC44A1 PISD PLB1 LIPI PLA2G12A SYNJ1 MBOAT7 SBF1 PIK3R4 PLAAT3 INPP5D MTMR2 LPCAT2 PI4K2A TMEM86B SELENOI PLAAT4 SBF2 AWAT2 RAB5A PNPLA2 PIK3C2B PCTP PIP5K1B PIK3CA MIGA1 LPIN3 PHOSPHO1 INPP4A MGLL INPPL1 INPP5K PLA2G15 PLA2G4C MTMR14 MTMR7 BMX AGPAT5 GPD1L PLA2G4B PLD6 PLA2G4E PIK3R6 OSBPL8 CPNE7 PIK3R1 GDE1 ENPP6 ARF1 ACP6 INPP5E TAFAZZIN SACM1L INPP4B CPNE3 PNPLA6 MBOAT2 PTPN13 MTM1 DGAT2L6 AGK PLD4 BCHE PLA2G2F MTMR9 STARD7 INPP5F PI4K2B MTMR3 PI4KA PIK3R3 PITPNM3 GPAT3 AGPAT4 CPNE6 PLA2G5 PCYT1B PIP4K2C CRLS1 CHKA PIK3CD PLA2G2D PEMT PCYT1A PIK3CB TNFAIP8 RUFY1 OSBPL5 MTMR6 RAB14 CSNK2B STARD10 PLEKHA2 PLAAT5 PCYT2 PLAAT2 DDHD2 PLA2G4F AGPAT3 TPTE LPCAT1 PLA2G6 CSNK2A2 DGAT1 PIK3C2A LCLAT1 CDS2 PIK3R5 PLEKHA1 RAB4A OSBPL10 TPTE2 PITPNM1 PIK3CG LPIN1 PNPLA8 GNPAT PLA2G2E MBOAT1 CPNE1 PIP4K2B LPIN2 CHKB PIK3R2 PLA2R1 GPAM VAC14 PLA2G3 GPAT4 PNPLA3 GPD1 PLA2G4A PTPMT1

Column: CAM4-12-13438-s003.xlsx-Sheet1-REACTOME_INNATE_IMMUNE_SYSTEM
Caption: From the REACTOME pathway subset, nine pathways involving LPCAT1 were taken advantage of (Table **S6**)  Table S6  Click here for additional data file
Genes (1058): NOD1 DEFB116 FPR2 CGAS CMTM6 GLIPR1 TNFAIP6 LILRB2 MNDA CD300E PSMC1 RAB31 CYBB BST1 MIF MAPK10 MAPK7 ATP6V1A APEH PLAU PRKACB STAT6 FGG MAPK1 BPIFA2 PSMB2 TLR6 PA2G4 LY86 AIM2 HGSNAT OLFM4 PSME3 PSMD7 FGA ATP6V0C CFB ACTR1B STOM PLA2G6 TXNDC5 EP300 DEFA1B POLR1D CCT2 APOB SIRPB1 UBE2D1 HTN3 HBB NCK1 DEFB135 POLR1C CRISPLD2 HERC5 PIK3CB DEFB129 SERPINB3 APRT TLR3 DEFB118 IRAK1 CTNNB1 ACTR3 CNN2 ACP3 PPP2CB ADGRE3 TIFA BRK1 ATP6V0B TLR1 BPIFB2 MUC4 WAS KLRC2 POLR3E POLR3B MLEC SARM1 RASGRP4 COLEC10 C4BPB RHOG ARPC1B CD300LB POLR3C TRIM56 FPR1 CHI3L1 C8G ACTG1 TOMM70 RAP1A CTSV ITPR1 DPP7 MS4A2 CCT8 CEACAM1 PPP2R1B SERPINB6 FGB NOS2 ATG5 GPR84 ILF2 ECSIT PSMD1 S100A7A MUC3A TMBIM1 RAB37 LAIR1 IQGAP1 DSP PKM DEFB105A MOSPD2 FCGR1A FOLR3 POLR2K MAVS DEFB136 PYGL CD44 KRAS YES1 PRKACG IFIH1 APAF1 PTPRJ RPS6KA3 NLRX1 CPN1 RIPK2 CYB5R3 DNAJC5 ANXA2 OLR1 PSMC6 HK3 SIGIRR PTPN11 IFNA14 SHC1 NCR2 CFHR1 DEFB130B DYNLL1 SLC11A1 C9 GLA AGER ITPR2 GNLY IFNA2 MAGT1 GDI2 DEFB128 PECAM1 LAT2 SNAP23 SERPINB10 MUC6 TEC DEFB1 SERPINB1 ARMC8 MAP2K1 PSAP PGRMC1 LEAP2 ATP6V1G2 PLA2G2A RNASE7 DOK3 MAPK9 PLCG1 RAB3D PIN1 POLR2H REG3G PPIE DUSP7 VPS35L LPO ARPC1A ITK CASP10 DEFB103B SLC2A5 CAND1 MYO5A CTSZ NKIRAS1 BPIFB1 RIPK3 IKBKE TNFRSF1B KCMF1 SNAP29 MYH2 PTGES2 ADAM8 RAC1 ALDH3B1 WASF3 TLR2 MMP25 CPB2 LAMTOR3 MAP3K8 MEF2C PPP3R1 DEFB119 PSMC3 STBD1 CRISP3 TCIRG1 PGLYRP2 GAA PSMB11 CTSB POLR2F MYD88 PIK3R4 IRAK3 CAMP FGR PSMD13 PRG3 FAF2 C2 RAP2B DYNC1LI1 TARM1 MVP CSNK2B CD93 UBA3 RNF216 FCAR DEFA5 PYCARD SLC15A4 PANX1 SERPING1 CTSL PGAM1 ITGAL LY96 ELMO1 COMMD9 PDXK ARG1 CD63 CXCR2 HEXB C4B_2 DEFB4A LPCAT1 BIRC3 PRKDC MANBA BPIFB6 VCP GZMM HLA-A PTX3 MUC17 YPEL5 PTAFR NKIRAS2 RAB14 BPI KIR3DS1 CD3G CSTB ICAM2 ATP6V0D1 PRSS3 GGH LBP BCL2 CD247 FCN3 MAP3K1 RETN MAN2B1 FCGR2A PSMB4 TOM1 AGPAT2 MAPK13 HCK EPX VAV3 S100A11 PRDX4 HRAS DEFB105B TKFC ATP6V0E2 CEP290 ALOX5 DOCK2 UBE2D2 EEF1A1 HLA-C TAX1BP1 TLR9 IRAK2 PGLYRP3 LRRC7 SKP1 CTSH CD180 IFNA13 ATP6V0E1 PSME2 TIMP2 DEFB112 SEM1 CFH ATP6V0A4 ATG12 DEFB107A ACAA1 CDC50A DNAJC3 LAMTOR1 AGA LAMTOR2 LCP2 IFNA1 C1QB GSN ALAD PDPK1 PELI3 ARPC2 POLR3GL ATP6V1B2 HSP90AB1 VAPA HSPA8 C1QA PDZD11 ABI1 C8A TYROBP NFKBIA MCEMP1 PSMF1 IFNA17 ATP6V1B1 FGL2 DEFB108B RAB24 CASP8 LILRB3 IDH1 ELANE SIGLEC5 TMEM63A PLAC8 CLEC4D DEFB121 SERPINA1 CASP4 CNPY3 GRB2 DEFB106A AZU1 NLRC5 WIPF1 FUCA2 TRIM4 CAT PSMD3 TXN DDX3X LCN2 TIRAP PTK2 GOLGA7 CYFIP1 CLEC7A CAPZA2 SIGLEC14 STING1 RHOA SOCS1 DNAJC13 PSMD14 TXK IFI16 C4BPA PRKCQ SERPINB12 RAF1 DEFB125 RELB UBE2V1 MASP2 PPP2R1A PADI2 PDAP1 SLC44A2 DEFB115 OSCAR ANPEP BAIAP2 UBE2K TMC6 GAB2 CDC34 KIR2DS4 CCL22 RPS6KA2 ATP6V1D RPS6KA1 TLR7 DEFB113 CTSS QSOX1 BPIFB4 IFNA8 NPC2 DDOST MUC20 TNFAIP3 RAB5C CLEC4E DHX36 CUL1 PSMB10 SIRPA MAP2K6 CFL1 KCNAB2 VAMP8 PCBP2 RNF135 ATP6V0A2 CREBBP CANT1 PSMD2 FCN2 DTX4 IFNA7 CYBA MME CEACAM8 ZBP1 NLRP1 PPP2CA CD19 MUC12 FUCA1 IRF7 ATP8B4 DEFB134 AMPD3 RNASE3 PRDX6 DEFB103A CXCR1 DEFB106B DEFB130A PSMD11 CLEC10A IFNB1 CLEC4A CD14 RAC2 MAP3K7 TNIP2 PGLYRP4 C6orf120 S100A8 F2 MAP3K14 QPCT MAP2K7 TICAM1 ARSA CTSD B4GALT1 DEFB127 C5AR1 GLB1 NFATC2 HMOX1 CRCP GRN ATP6V1C1 PPBP DHX58 SLCO4C1 APP LAMP2 CD47 SRP14 EEF2 CDA ITLN1 MUC5B TBK1 ATG7 IFNA21 B2M NLRC3 ROCK1 ARSB MEF2A UNC93B1 RAB44 CREG1 NLRC4 KIR2DS5 CR1 LCK CKAP4 C5 GCA LYZ PRKCD CPNE3 CASP2 NOS3 SLPI GSDMD TLR10 LIMK1 PGLYRP1 TBC1D10C PRTN3 CEACAM3 HSP90AA1 PIK3R1 KIR2DS2 PSMA1 MGST1 UBE2M PTPN4 ATP11B CD58 ACTR2 ATP6V0A1 AP1M1 ADAM10 TICAM2 PPP3CA MRE11 IFNA6 ABI2 FTL C1orf35 UBA52 NCF2 NFASC DYNC1H1 UBC RAB4B TANK LYN PSME4 PPP3CB VCL MYO10 CCR2 SAA1 MYH9 SIGLEC15 C5AR2 KIR2DS1 VAV1 CYSTM1 CD33 IL1B ORMDL3 CXCL1 CTSK FCER1A RAB18 WIPF3 TREM2 DEFB131A PAFAH1B2 CEACAM6 ATP6V1C2 RAB9B MAPK14 DEFB132 MMP8 PSME1 JUN PRKCE ARPC3 CAP1 SOS1 PIK3C3 SRC CFHR2 CRP FRMPD3 XRCC5 ITGAV BRI3 DEFB126 HRNR PSMA3 IRAG2 ATP6V0D2 ATP6V1E2 TLR5 ITGAX ICAM3 CLEC12A HLA-B C7 RIGI SYK ITGB2 NEU1 IKBKB MYO1C GSDME NCSTN CYLD DNM3 FLG2 PRCP SFTPD SCAMP1 DEFA3 ATF1 CAPN1 PSMB7 REG3A CFHR4 MUC16 CAB39 MUC13 PSMD6 VTN DERA PSMD10 RBSN PSMA5 DDX41 ARL8A GNS RAB5B CDC42 DEFB114 OSTF1 MAPK12 RPS27A DSC1 CTSG PSMB6 PSMA6 UBE2N STK11IP FCER1G LRG1 LGMN CPPED1 ITCH TAB1 TTR ABL1 RAB7A CARD11 JUP RAP2C FBXW11 DEFA1 CTSC HVCN1 RELA RNASET2 SFTPA2 BCL10 S100B LTF NAPRT TREM1 NFKB2 PSMA2 PSMA8 IFNA10 PTPRC CFHR5 PRG2 IGF2R ACTB ELK1 HMOX2 SUGT1 CLEC5A ARPC5 POLR3F MYO9B DHX9 NCKIPSD PLD4 TUBB4B PTPRB BTK TSPAN14 AP2A2 POLR2E NCF4 CAPZA1 CHIT1 DEFB104A PROS1 PAK2 ACLY LTA4H PLD1 CFI ATP6AP2 HSPA1B NME2 SIGLEC9 COTL1 ASAH1 SLC2A3 FTH1 RAB10 PIK3CA AHCYL1 RNASE8 ARPC4 VNN1 PSMD4 IRF3 CALML5 CD36 AHSG DSG1 PSMD9 P2RX1 ATAD3B TRAF6 ATP6V1H FCN1 PSMD8 DNASE1L1 KPNB1 UBR4 HPSE DEFB110 BST2 ATP6V1G1 ALPK1 TRPM2 NDUFC2 MGAM GRAP2 DYNLT1 RHOF WASF2 BIN2 ORM2 CD209 ATP6V1E1 TRAPPC1 C4B EPPIN PSTPIP1 FCGR3A CCL17 CFD PLPP4 RIPK1 DEFB124 PSMA4 MMP9 PSMB5 POLR3K NFATC3 IRAK4 PSMB9 MUC5AC IMPDH2 ATOX1 NFATC1 S100A1 EEA1 SYNGR1 COMMD3 PSMC5 PGM1 SNAP25 P2RX7 STK10 SELL LILRA3 MAP2K4 NCF1 ARHGAP45 NFAM1 RNASE6 SVIP RNF125 PLEKHO2 ADA2 MALT1 NBEAL2 IMPDH1 ATP6V1F DGAT1 TOLLIP VRK3 ADGRG3 MS4A3 CFP ACTR10 UBB CD81 PPP2R5D ORM1 S100P IQGAP2 ITGAM PKP1 PPIA NCKAP1 MUC15 PSMB8 PTPN6 HTN1 AOC1 NFKBIB MAP2K3 RAB6A KLRD1 ENPP4 GMFG BTRC TRIM21 CD177 CDK13 NHLRC3 C8B DNM1 C3 NLRP4 POLR2L PSMB1 CD300A FCGR3B ATP11A CLEC4C HSPA6 WIPF2 TAB3 PLD2 KLRK1 MUC21 PFKL FABP5 DIAPH1 HEBP2 LGALS3 CFHR3 CARD9 UBE2L6 TRIM32 PRKACA TXNIP DSN1 PGM2 DCD DUSP4 CRACR2A ART1 PRSS2 TREX1 FOS CD55 IKBKG ALDOC RAB3A CLU ERP44 SPTAN1 PAK1 CASP1 HLA-E BCL2L1 EPPIN-WFDC6 GYG1 CHRNB4 XRCC6 MAPKAPK2 ANO6 HSP90B1 UBE2D3 RNASE2 NF2 VAT1 CD4 ELMO2 LAT TAB2 POLR3H TUBB AGL FRK HSPA1A HUWE1 ADGRE5 PSMB3 ARHGAP9 TRIM25 DEGS1 UBA7 CST3 TRAF3 CTSA PLD3 A1BG TMEM179B PLAUR CASP9 DEFB107B SEMG1 GHDC WASL PSMD5 IST1 PSEN1 COPB1 CALM1 PI3 NRAS NIT2 GM2A SERPINA3 ALDOA CRK ATP8A1 ATP6V1G3 VAV2 CCR6 CREB1 ATF2 RPS6KA5 C1S GSTP1 SIKE1 DBNL IFNA16 SLC27A2 POLR3D CHUK TRAF2 NCKAP1L MASP1 WASF1 OTUD5 MBL2 PLPP5 POLR3G DEFB104B UNC13D PYGB S100A9 CD68 DNM2 PTPRN2 C4A MAPK8 CR2 RAP1B IFNA4 HMGB1 DUSP3 BPIFA1 FADD MEFV TLR8 LAMP1 RAB27A NOS1 GUSB ABCA13 NFKB1 PLCG2 MUC7 C3AR1 C1R MAPK11 DEFB4B CD59 ATP7A PIGR BIRC2 C1QC GPI MUC1 ISG15 LRRFIP1 TLR4 CHGA NLRP3 KRT1 POLR3A FYN PRKCSH PIK3R2 PSMD12 TMT1A SURF4 MUCL1 COLEC11 NOD2 ITPR3 CPN2 C6 DOCK1 CD46 RASGRP2 MAPKAPK3 PELI2 MPO RASGRP1 CPNE1 MAPK3 DUSP6 DEFB123 SDCBP CLEC6A DEFA4 PSMC2 S100A7 PAK3 CD53 TCN1 AAMP PSMA7 DEFA6 GALNS CYFIP2 HP IFNA5 PSMC4 PELI1 S100A12 PNP SFTPA1

Column: CAM4-12-13438-s003.xlsx-Sheet1-REACTOME_METABOLISM_OF_LIPIDS
Caption: From the REACTOME pathway subset, nine pathways involving LPCAT1 were taken advantage of (Table **S6**)  Table S6  Click here for additional data file
Genes (742): ECHS1 CYP4F11 PON3 PTGS1 ECI2 CYP11B2 ARF3 PTGR1 CPNE6 PCTP GGT5 UGT8 SMPD1 CHPT1 KDSR TBL1XR1 SACM1L ME1 DGAT2L6 ACSL6 CSNK2A2 MED15 AGPS CYP46A1 PLA2G4F PIP4K2C CPT1B ACOT12 GPX2 SP1 PLAAT3 HELZ2 GGT1 ACSM3 GM2A ABCB4 ACOT2 MECR MFSD2A STS PTGS2 PTPMT1 CYP4A11 PLA2G4C TBL1X HPGDS GSTM4 PITPNM2 CHAT PIK3R1 PCYT1B MED17 LPIN2 CEPT1 ACER1 CYP7B1 PIP5K1B FAR2 SLC44A3 CERS6 PPP1CA PLA2G4A ANGPTL4 CYP2E1 CIDEA ARSG RGL1 HSD17B7 HSD17B4 THEM5 AGPAT1 AGK CYP2U1 PIKFYVE MOGAT1 PGS1 ORMDL2 SLC44A4 NCOR1 CYP4A22 TECR B4GALNT1 ESRRA AGPAT2 ARNT2 PITPNB ESYT3 PLEKHA1 ACER2 PLAAT4 BMAL1 INPP5K PON2 INSIG2 FABP2 MTMR12 SLC44A5 ARSJ PLIN1 SGMS2 CYP2D6 INPP5J AMACR ALOX12 SPHK1 TIPE3 GPD1 UGCG ACLY CYP4F22 MED9 CYP4F8 OXCT1 NSDHL ACAD10 CYP4B1 INSIG1 SLC25A17 CYP2C9 PECR MED28 HSD3B7 LIPI SMPD3 DBI ACHE FABP4 MTMR3 SMPD2 ACOT7 PLIN3 PLA2G2E INPP5E NUDT7 CYP2C19 MTMR9 INPP4B TIPE2 CDK19 AHR MTMR6 AGPAT4 ARF1 HACD4 PIP4K2B ACP6 PTGES STARD10 INPP5D NFYB NFYA PLD2 SLC51B SLC22A5 NRF1 AKR1D1 HDAC3 BDH1 MED14 ALOX15B ACOX1 CYP11B1 CARM1 PRKACB PRKD1 NR1D1 INPP5F SRD5A1 PLEKHA4 SLC51A CYP1A1 DEGS1 HMGCS2 CDK8 ARSL PLA2G2A CSNK2A1 ELOVL3 LPIN3 HSD11B1 PNPLA6 CREBBP CDS2 PIK3C2A FHL2 TM7SF2 ACOT6 PMVK PIP5K1A MED27 MED26 LTC4S HSD11B2 RXRA NCOR2 CDIPT B3GALNT1 SLC10A1 ESYT2 PIK3C2B PPARGC1A FDX2 ELOVL5 FDXR HAO2 ASAH1 GPD2 GPAT2 SMPD4 ACBD5 NEU3 ELOVL6 BMX MED25 PIK3CD GDPD5 ARSI RAB5A ACSBG1 TAFAZZIN BDH2 PTGDS HTD2 ACOT9 SQLE HACD1 PON1 NCOA3 CYP2C8 HILPDA GK3 ARSK PI4K2A TMEM86B GPD1L PIP4P1 OSBPL3 PNPLA4 PIK3R2 HSD17B8 SELENOI ETNPPL HACL1 CRLS1 ASAH2 AKR1B1 G0S2 AGPAT5 ACSM6 ALOXE3 SBF1 ENPP6 ACSL4 PLEKHA2 ABCC3 HSD17B3 ARSB PLA1A CYP21A2 ELOVL1 ACOT13 OSBPL9 MIGA1 GLB1 ACACA PCCA ALDH3A2 HSD17B2 LPCAT4 GPAT4 STARD3 ACOT11 ETNK2 PIK3C3 SPHK2 SUMF1 NFYC ACSF3 PHYH IDI1 MED7 MED16 FDX1 PNPLA2 LPCAT1 MBTPS1 SUMF2 ORMDL1 GDPD3 THRAP3 PLA2R1 PRKACG SLCO1B1 SULT2A1 PIK3R4 NPAS2 MED24 ARNT DHCR7 AKR1C1 TPTE TNFAIP8 GPX1 PLPP2 PLD1 PHOSPHO1 APOA5 PRKAA2 GBA1 OSBPL7 CYP27A1 GC AKR1C4 PPT1 FAAH2 PCCB TSPOAP1 LPIN1 ELOVL2 PLA2G2D SCAP PIAS4 SEC24C MED30 MGLL CBR1 MED11 MED20 CUBN PLEKHA8 CYP8B1 FADS2 HACD3 CCNC PIK3CG ABCD1 SBF2 SPTLC3 PEX11A PLEKHA6 ESYT1 PLD4 TIAM2 HSD3B2 LTA4H SRD5A2 PLD3 ACAD11 OSBPL1A GGPS1 SREBF1 EP300 MTMR1 MAPKAPK2 CTSA CYP11A1 ABCA1 ALDH3B1 PLPP1 GLIPR1 HMGCL HADHB CHKB CYP2R1 SREBF2 FABP7 PTDSS2 PISD MED13 MED29 ANKRD1 PNPLA5 CERS2 HEXB TPTE2 MTMR8 STARD3NL ETNK1 PI4KA PLA2G3 CPNE1 KPNB1 FABP3 ACBD7 PTGIS PI4KB SGMS1 INPP4A SYNJ2 CERS5 PPARD LIPH CYP39A1 HMGCLL1 ABHD3 PIK3R6 SLC25A1 CERS4 MTMR7 MSMO1 AACS VAC14 MMUT DDHD2 MMAA ACOT8 PLPP6 AWAT2 OSBPL6 PLPP3 HMGCR MOGAT3 FAR1 PPARA HSD17B14 SLCO1A2 CERK PNPLA8 SGPP2 TIPE1 ALAS1 ALOX12B GNPAT MTF1 TRIB3 PTPN13 HMGCS1 DGAT1 GALC SPTSSB ACSS3 CERS1 FABP9 NCOA1 MED10 LPCAT2 SC5D PLEKHA5 DEGS2 GPAT3 SGPP1 PIK3R5 CYP17A1 DECR2 ACOT4 MED18 PTEN FAM120B CDS1 OLAH EBP MCAT CPT2 AKR1B15 PRKAB2 PITPNM3 MORC2 MED13L RAN AKR1C3 MED8 POMC HADH SCP2 GK2 TBXAS1 HSD17B13 GLTP CPNE7 CIDEC PLA2G12A ACADM FADS1 AKR1C2 AHRR DHRS7B ALOX15 PEMT PPP1CB CHKA PPM1L ARSA NR1H3 ACOXL PSAP GDE1 GLA PIK3CA ELOVL7 ARSD MED4 FIG4 ACSL5 PTDSS1 ALPI ACSBG2 RXRB SLC44A1 FDFT1 HSD17B12 DHCR24 MBTPS2 MID1IP1 DPEP2 PLA2G10 SLC27A3 MVK OSBPL8 OXCT2 MLYCD AWAT1 ACAA1 GPCPD1 LSS SAMD8 DPEP1 CYP1B1 SEC23A AGPAT3 SERPINA6 RAB14 FITM1 NDUFAB1 MIGA2 NR1H4 SGPL1 ACAT2 CBR4 SIN3A MBOAT7 CAV1 LPGAT1 SPTSSA CRAT SLC27A2 MOGAT2 FDPS PLA2G2F ABCC1 CGA PLA2G4D PLA2G4B CYP24A1 STAR NCOA6 STARD7 MTM1 NEU1 STARD6 EPHX2 ACSL3 HADHA NR1H2 MED19 HSD17B1 PITPNM1 PTGES3 GK MED1 PLBD1 PLA2G6 FITM2 STARD4 ACSL1 HACD2 ALB SCD CSNK1G2 ARSF THEM4 ACACB SEC24A TECRL ELOVL4 CHD9 LBR EHHADH TXNRD1 CYP19A1 ABHD5 SPTLC2 FABP12 VAPB TGS1 APOA1 ORMDL3 SLC25A20 ACADL ALOX5AP LGMN GPX4 SLC27A1 SIN3B GPS2 AGMO PCYT1A MED23 DECR1 PIK3R3 ABHD4 PLD6 SCD5 SPNS2 UGT1A9 CYP3A4 HSD17B11 CROT RORA MED12 VDR ALOX5 ECI1 PTGR2 CH25H PPARG FABP1 CYP7A1 MED22 MTMR4 PLA2G4E PIK3C2G PIK3CB NUDT19 PRXL2B CYP27B1 PLB1 FABP5 BCHE SLC10A2 THRSP CSNK2B MED31 PI4K2B OSBPL5 GPAM HEXA PIP4K2A SRD5A3 PLEKHA3 RUFY1 MTMR10 ACAT1 DDHD1 PLA2G1B PPARGC1B FABP6 PTGES2 APOA2 CYP2J2 ACADVL MTMR2 MED6 GDPD1 TSPO ACSF2 SEC24B ARSH PNPLA3 LPCAT3 STARD5 FA2H TNFRSF21 CLOCK PRKAG2 CPNE3 MBOAT2 ACER3 MED21 DPEP3 NCOA2 PCYT2 GBA2 OSBP GLB1L PPT2 CPT1A OSBPL2 ABCB11 PLAAT5 ENPP7 GRHL1 PLAAT1 SUMO2 RAB4A DGAT2 ACADS ARV1 NEU2 PRKACA ALDH3B2 OSBPL10 PLA2G15 CYP51A1 CERT1 LRP2 SEC24D CYP4F3 HSD3B1 IDI2 MBOAT1 CYP4F2 MVD CYP1A2 FASN ACOT1 PNPLA7 LCLAT1 SYNJ1 PLIN2 MTMR14 LHB FAAH SMARCD3 UBE2I PLA2G5 PIP5K1C AGT CPTP SLCO1B3 SAR1B PRKD3 SLC27A5 ACOX2 ACAA2 PRKD2 SPTLC1 MCEE BAAT CD36 ACBD4 VAPA NEU4 PLAAT2 OCRL HPGD INPPL1 LIPE ACBD6 SLC44A2 ACOX3 CERS3 PPP1CC

Column: CAM4-12-13438-s003.xlsx-Sheet1-REACTOME_NEUTROPHIL_DEGRANULATION
Caption: From the REACTOME pathway subset, nine pathways involving LPCAT1 were taken advantage of (Table **S6**)  Table S6  Click here for additional data file
Genes (479): NRAS GPI SPTAN1 PKP1 ITGAL COTL1 CALML5 FCN1 HK3 PFKL CFP ADGRE5 PSMD1 ATP6AP2 GHDC TTR SERPINA3 HP RAP2B RAB6A COPB1 TMBIM1 NDUFC2 OSTF1 HUWE1 IGF2R CKAP4 FCAR TXNDC5 ARSB HGSNAT CHI3L1 PYGB VCP CLEC4D PSAP ARL8A RHOF FUCA2 RAB44 DYNC1H1 CR1 CAND1 LCN2 MME LILRB2 PGAM1 NFAM1 KCMF1 IST1 BST2 DNAJC5 DSN1 ACLY DSP GLA GOLGA7 TUBB4B ACTR2 PNP CANT1 LAMTOR1 RNASET2 CEACAM6 AOC1 TRAPPC1 RNASE2 PADI2 CLEC4C ATP8A1 DYNLL1 BST1 HSPA1B TMEM63A STBD1 CD14 NFKB1 FTL PECAM1 PTPRC LRG1 SERPINB10 LILRB3 PYCARD PIGR PSMA5 ALDOA CTSH TOLLIP CDA PYGL PSMD11 CNN2 ADA2 RAB3D RAB5C OLR1 NCSTN NHLRC3 CXCR2 AGA EEF2 PTX3 PAFAH1B2 TMEM179B MMP8 FRMPD3 CPNE1 S100A7 RAB5B RAP1B HMGB1 CRISPLD2 P2RX1 DNAJC13 VNN1 NME2 LPCAT1 SURF4 CTSD MCEMP1 CDC50A CREG1 LAMTOR3 PRDX4 CAMP NCKAP1L CAB39 TNFRSF1B PRCP ITGAX CAP1 RAB10 FTH1 SRP14 TYROBP DSC1 GRN PRG3 HPSE ARMC8 ATP8B4 ATP6V0A1 CRISP3 ATAD3B ORM2 CAT HSP90AA1 GDI2 ORM1 PSMD6 STING1 PTPRJ NIT2 DGAT1 RAP2C ATG7 ARSA RAB7A CXCR1 DEFA1 GNS LGALS3 QSOX1 RAB4B CD36 DEGS1 CD44 CST3 ATP11A HSP90AB1 FCGR3B ATP11B PSMD13 RHOA SDCBP SLC2A5 EEF1A1 TMC6 FPR1 IRAG2 IMPDH1 RHOG C6orf120 DEFA1B ITGB2 HSPA6 SYNGR1 AP2A2 HSPA8 CTSB HEXB PLAUR CPPED1 CLEC12A LTF PSMB7 OLFM4 ADGRE3 RAB37 DERA AHSG PSMD14 SERPINB1 KRT1 TUBB PKM PSMC3 NAPRT RAB27A XRCC5 ARG1 SIGLEC5 ACP3 ARPC5 SLPI MS4A3 CD59 ANO6 MGAM IQGAP2 CMTM6 GLB1 RAP1A VPS35L CD93 UBR4 S100A8 RETN CFD TNFAIP6 KPNB1 PRG2 ELANE ORMDL3 TRPM2 SERPINB6 DYNLT1 GSTP1 CYB5R3 DBNL DEFA4 YPEL5 SIGLEC14 LAIR1 MVP STK11IP SLC2A3 GAA ENPP4 LTA4H RAB3A CAPN1 TLR2 PRTN3 FLG2 PTAFR LRRC7 STOM SNAP23 CCT2 CD63 SIRPB1 GSN ANPEP CTSZ PA2G4 FPR2 CD177 CEP290 MAPK1 SLCO4C1 RAB14 ADAM10 RAB9B MNDA CYSTM1 FRK TCIRG1 PGM2 VAPA IDH1 VAMP8 SNAP25 PDAP1 PSMA2 ROCK1 CD55 PRDX6 GGH PSMD12 SLC27A2 APAF1 TBC1D10C MGST1 ALDOC FCER1G PRSS3 PSMD3 PLAU ALAD CD300A CD53 NFASC PGM1 S100A12 DOCK2 TICAM2 PTPRN2 CD47 RAB24 CHRNB4 ARHGAP45 FABP5 TARM1 APRT DIAPH1 APEH PGLYRP1 LAMTOR2 CYFIP1 AGPAT2 RNASE3 CCT8 FAF2 GALNS TCN1 SIRPA PRSS2 RAC1 PSMD2 FOLR3 CYBB PGRMC1 TSPAN14 ADAM8 SELL TOM1 DNAJC3 FGL2 ADGRG3 LYZ SLC11A1 CD68 CEACAM1 MLEC ALDH3B1 B2M COMMD9 HLA-C UNC13D PPIA FCGR2A TIMP2 S100P CD58 STK10 MOSPD2 GMFG BRI3 LILRA3 A1BG C5AR1 FUCA1 CTSS MANBA ALOX5 SIGLEC9 GSDMD ATP6V0C ACAA1 PDXK RAB31 JUP CSNK2B PSMB1 IQGAP1 ATP6V1D HVCN1 RAB18 CEACAM3 DYNC1LI1 SNAP29 MMP9 DNASE1L1 ASAH1 ERP44 SVIP AP1M1 CLEC5A MMP25 FGR SERPINA1 HSPA1A NPC2 CSTB SCAMP1 CYBA HRNR HEBP2 MAPK14 AMPD3 ANXA2 PLD1 DSG1 BIN2 NEU1 IMPDH2 ARHGAP9 COMMD3 VCL TMT1A CPNE3 ITGAM AGL HMOX2 KCNAB2 PRKCD LAMP1 HLA-A ABCA13 DOK3 C3 CDK13 LAMP2 CTSC PSMC2 DDOST GYG1 SERPINB12 PTPN6 PLEKHO2 AZU1 HLA-B HBB CTSA GCA GLIPR1 CEACAM8 PLAC8 CRACR2A PPBP GUSB SERPINB3 MAN2B1 CTSG CXCL1 ACTR1B DDX3X OSCAR PTPRB BPI SLC44A2 NBEAL2 DPP7 XRCC6 PPIE C1orf35 ACTR10 QPCT ITGAV SLC15A4 PTGES2 MAGT1 CHIT1 MIF B4GALT1 VAT1 PSEN1 CD33 EPX GM2A GPR84 ILF2 S100A9 C3AR1 MPO S100A11 PSMD7
